Paper: PMC12428619
Gene lists read by software from the paper's tables and supplementary files (Rummagene). Names were converted to human gene symbols, whatever the organism studied; row order is not kept.

Column: ijms-26-08456.nxml-Table_3-Unnamed_0
Genes (11): MT-ND2 MT-ND3 MT-ND4 MT-ND6 MT-CO2 MT-CO3 MT-CYB MT-ND5 MT-ND1 MT-CO1 MT-ND4L

Column: ijms-26-08456.nxml-Table_6-Gene_Region
Genes (7): MT-CYB MT-ATP6 MT-ND3 MT-ND4 MT-CO1 MT-ND2 MT-CO3
